Paper: PMC10870121
Gene lists read by software from the paper's tables and supplementary files (Rummagene). Names were converted to human gene symbols, whatever the organism studied; row order is not kept.

Column: ccr-23-0873_table_s3_suppts3.xlsx-Table_S2-gene
Genes (36): ABL1, AKT1, APOBEC3B, ARID1B, ATRX, BCL9, CCND3, CCNE1, CDH17, CDK4, CNTNAP2, CSMD3, FHIT, GPC5, HMGA1, LRP1B, MAP2K4, MDM2, MUC16, MUC4, MYC, NF1, PIM1, PLAG1, PRKACA, PTEN, PTPRD, RB1, SETDB1, SKI, SRSF3, TFEB, TP53, U2AF1, UBR5, ZFHX3
